Paper: PMC6471801
Gene lists read by software from the paper's tables and supplementary files (Rummagene). Names were converted to human gene symbols, whatever the organism studied; row order is not kept.

Column: 13023_2019_1046_MOESM1_ESM.doc-2-Telomere_Biology
Caption: Patients with severe telomere shortening (percentile < **1**)  Supplemental methods. Table S1A. Clinical characteristics of the Dyskeratosis congenita, Aplastic anemia patients. Table S1B. Clinical characteristics of Pulmonary fibrosis patients. Table S2. Genes included in the panel used for massive sequencing. Table S3. Description of the control population used for the estimation of normal mean, telomere length and percentile for each age-range. Figure S1. Representative Southern blot used for telomere length determination. Figure S2. Histograms of the sequences obtained by Sanger sequencing of the regions of genes related to telomere biology that presented SNVs or indels. (DOC 3474 kb)
Genes (11): ACD CTC1 DKC1 NHP2 NOP10 PARN POT1 RTEL1 TERT TINF2 WRAP53

Column: 13023_2019_1046_MOESM1_ESM.doc-2-Other_genes_and_single_nucleotide_polymorphisms
Genes (23): ABCB7 ADA ADAMTS13 AK2 ALAS2 ANKRD26 AP3B1 ATM ATR BACH1 BLM BLOC1S3 BRCA1 BRCA2 CBL CD40 CDAN1 CDY1 CEBPA CEP152 CEP63 CLPB CPAP

Column: 13023_2019_1046_MOESM1_ESM.doc-2-Other_genes_and_single_nucleotide_polymorphisms_1
Genes (26): CSF3R CXCR2 CXCR4 CYCS DDX11 DDX41 DNA2 DNM2 DTNBP1 EFNB1 EIF2AK3 ELANE ERCC4 ERCC6L2 ESCO2 ETV6 FANCA FANCB FANCC FANCD2 FANCE FANCF FANCG FANCI FANCL FANCM

Column: 13023_2019_1046_MOESM1_ESM.doc-2-Other_genes_and_single_nucleotide_polymorphisms_2
Genes (26): G6PC3 GATA1 GATA2 GFI1 GLRX5 GP1BA GP1BB GP9 HAX1 HOXA11 HPS1 HPS3 HPS4 HPS5 HPS6 IKBKB IL2RG ITGA2B ITGB3 JAGN1 KLF1 LAMTOR2 LIG4 LTBR LYST MAP3K14

Column: 13023_2019_1046_MOESM1_ESM.doc-2-Other_genes_and_single_nucleotide_polymorphisms_3
Genes (26): BLOC1S6 MASTL MPL MRE11 MYH9 MYO5A NBEAL2 NBN NFKB2 NHEJ1 NIN PALB2 PAX5 PJA1 PUS1 RAB27A RAD50 RAD51 RAD51C RBBP8 RBM8A RECQL4 REL RELB RNF168 RPL11

Column: 13023_2019_1046_MOESM1_ESM.doc-2-Other_genes_and_single_nucleotide_polymorphisms_4
Genes (17): RPL15 RPL19 RPL26 RPL27 RPL31 RPL35A RPL5 RPS10 RPS14 RPS17 RPS19 RPS24 RPS26 RPS27 RPS28 RPS29 RPS7

Column: 13023_2019_1046_MOESM1_ESM.doc-2-Other_genes_and_single_nucleotide_polymorphisms_6
Genes (19): SRP72 SRY STEAP3 TCIRG1 TRAF2 TRAF3 TRAF6 TRNT1 TSR2 TUBB1 UBE2T USB1 VPS13B VPS45 WAS WIPF1 WRN XRCC2 ZFY
